Paper: PMC11349380 (part 1 of 6)
Gene lists read by software from the paper's tables and supplementary files (Rummagene). Names were converted to human gene symbols, whatever the organism studied; row order is not kept.

Column: mmc1.xlsx-T_TEST_ANALYSIS-Ensembl_Gene_ID
Genes (1806): DDX18, BUD13, EPS8, DENND4A, SRCAP, HP1BP3, HJURP, DOT1L, HLCS, RPTOR, CCNB2, RSF1, ZFHX4, RBMX, HDAC5, PKN2, ZBTB21, SLX4, ELF1, SLC20A2, TASOR, SUPT16H, SORBS1, TRIM33, BCL11A, POLDIP3, WRN, NSD1, STX12, GSK3A, PRRC2B, JMY, ADCY3, DCLRE1A, GFPT1, ARHGEF2, TMEM163, SMC1A, TOPORS, NKAPD1, SMARCC2, RAD18, RAPGEF2, NKRF, BCLAF3, ZFP91, MFF, SMG5, VRK3, CDC20, BAIAP2, WNK1, APPL1, PWWP2A, GOLGA4, CEP43, SEMA4B, PAN2, GIGYF1, SCAMP2, HSPB1, PKN1, MAPRE2, TIMELESS, API5, RAB11FIP1, LMNB1, YBX1, CNNM3, SRSF8, SEC16A, PTTG1, PCBP1, EIF4ENIF1, MAVS, EMSY, TK1, TAOK1, SRSF3, RAI1, ATP1A1, STIM2, FHOD1, FAM76B, CLCC1, NCOR2, NHSL3, AFTPH, SFPQ, AKAP17A, RPS6, ZC3HC1, ZNF703, SAFB2, APIP, KNOP1, USP36, CADPS2, CBX8, ARFGEF1, LIG3, UBR5, EXOC2, SH3GL3, RPL14, PSEN2, SGO1, NEDD4L, PACSIN3, TRUB1, TRIO, PPP1R14C, SIN3A, MCM6, EVL, TMEM214, PTMA, WASHC2A, DCAF8, CWF19L2, AFDN, BAZ1B, NSD2, BRD4, ABLIM1, STIM1, SF3B2, DBR1, UBE2O, DBNL, SMG1, VIRMA, ERCC6, NEK4, NUP98, FYN, ARHGEF12, MAGED2, NFATC2IP, NOL8, SPEN, ERMP1, TTC7A, HIRIP3, TAF3, MTMR3, SRSF10, RUBCN, WDR44, PALB2, PAK4, ERCC5, SSBP3, RAD54L2, PKP4, FAM171A1, SH2D4A, RABGEF1, DMD, RCC1, DSP, TBC1D5, PPP1R9B, VAMP3, HNRNPA1, DCUN1D5, AKAP5, EPB41L3, MAP3K20, RANBP10, ZC3H11A, FANCI, RBM12, CTNND1, ARFGEF2, RPL15, PFKP, RPS3A, BACH1, AKT1S1, KDM2A, FASN, SKP1, NPDC1, AFF3, PTPN14, ANKIB1, SEC22B, SETD2, ATP7B, ASPH, TERF2IP, WDR37, PPIP5K2, WAPL, UBA52, OSBPL1A, ZCCHC8, FUNDC2, TUBA1A, DOCK7, PRKAA1, BRIP1, RANBP3, NELFA, NSRP1, TLE3, DDB2, TBX3, POLR2C, PLPP6, RBBP5, KANK1, UFD1, VPS26A, SLAIN2, PPP4R3A, TTF2, APC, ENAH, HNRNPA3, DYRK2, TOP1, NF1, CDK11B, SMARCC1, GRAMD1A, SLU7, MORC2, TRIM28, OGFR, PHF2, BEND3, HAUS6, CBX5, RNPS1, EML4, RBM25, GIGYF2, PRKRA, DCLK1, POC5, SQSTM1, FMNL2, MICAL3, HMGXB4, ABL2, OTUD4, EPS15L1, ATXN2L, ADAM9, PRPF40B, GTF3C2, JADE3, NDRG3, ITSN1, PHIP, NME2, MEIS1, KMT2B, PRKD2, ZNF148, TRIT1, PARVA, ING4, EFNB1, MSANTD2, EIF4B, BAIAP2L1, HNRNPH3, CABIN1, RBM39, NOPCHAP1, FBXO42, ATF7IP, OSBPL8, UBTF, TRRAP, NUP210, NUP155, BASP1, PHF8, ENO1, FOXC1, TRAPPC12, FBXO28, NCBP2, TET3, KDM6A, PTDSS2, AKAP11, WWP2, NUP50, RPL18A, PROX1, PPHLN1, CHD8, PEX1, CDK17, RALGAPB, EXOSC5, CLSPN, DGCR8, SEC31A, DDA1, SMC4, JMJD1C, BNIP2, ANLN, C9orf78, SLTM, ZFC3H1, MZT2B, PCYT1A, ACTL6A, PLEKHA6, RPP38, TMEM201, JCAD, SNAP23, RPS8, KANSL3, KHDRBS1, HNRNPM, PDE8A, SDC2, RBBP6, SON, SLC16A2, ZZEF1, PWP1, PHF14, LUC7L, SACK1G, CCPG1, TMCC1, RPS3, DNTTIP2, RPS28, FAM169A, PPFIA1, RRP12, CCDC9, ARHGAP29, SLC9A1, STMN1, H1-2, RB1CC1, CHD3, DACH1, SMPD4, SEC61B, MYL9, RPL13, PLEKHF2, CNOT12, CLN3, LMNA, RPL31, POLM, RANBP1, KMT2D, LRRFIP2, DTL, BAZ1A, PPP1R7, TICRR, KIF23, RFC1, TACC3, CAAP1, SYAP1, SRSF6, PRPF40A, MBD6, SPATA31F3, FANCD2, TMEM94, FNDC3A, OSBP, SUV39H2, TELO2, SNRNP200, XRCC6, CLASP2, ACTMAP, NME1, JPT1, LTK, UFL1, NDRG2, REV3L, TCOF1, CD2AP, SNX16, PYCR2, BZW1, ABL1, ADAM22, CCNY, CBL, WDR77, MLLT10, TBX2, HNRNPK, MYO6, EMD, CLUH, INTS10, DDX20, GPKOW, ZNF644, CEP350, PEAK1, BAD, CNKSR3, NAA30, MAP7, NUP88, CENPA, RIOK1, SNRNP70, INCENP, ZNF516, HNRNPA2B1, PRSS33, MECOM, RBL2, MET, DOCK4, BRD9, CEP250, SSH1, HNRNPC, TRAPPC10, SLK, NUP107, AKAP1, TIAM1, HSPD1, MIER1, EIF3CL, RBM33, EIF3F, PABPN1, SENP6, TMF1, WRNIP1, TLE4, SBF1, ATRIP, SRSF5, UBE4B, POLR2M, EI24, ZNHIT6, CRTAP, CAMSAP2, CGNL1, IRS4, GDI2, LMO7, UBN2, ZNF687, CHD1L, EXOSC9, NOP56, TTC33, RPL26, CHD4, AKAP13, SMC5, RAD51AP1, CENPF, GTF2F2, TAF7, SIPA1L1, PTPRU, NAA35, L3MBTL2, BRWD1, ANKRD26, UTP14A, RRP36, BSG, NHSL1, ZSCAN5B, TOMM70, CTPS1, KIF4A, UBE2J1, DEK, TERF1, ITPRID2, ZBTB40, NUMA1, CCNL1, POLA1, MTFR1, EFR3B, MAP2K5, GATA5, CREBBP, TMEM132E, NDRG1, PA2G4, ZRANB2, SACK1B, ZDHHC5, NUP133, MAPK6, SZRD1, SPTAN1, MINK1, PHF3, PKMYT1, SERPINB7, MTMR1, WDR4, KIF21A, RBM10, ZDHHC8, CDR2, CLTC, ANKLE2, SOX2, PROSER2, MYO18A, ZKSCAN1, TJP2, CCDC82, TNRC18, EPRS1, DYNC2I1, MSH6, NOP2, SMC3, UCKL1, RIF1, NOM1, SASH1, ZNF652, SLIRP, CEBPZ, PANK2, DYNC1LI1, SZT2, MAP4, PCBP2, ABCC4, USP6NL, SCAF11, GAS2L3, EEF2, STAU1, LIG1, HUWE1, FAT2, SPAG9, MAP3K1, RPL17, KIF1B, ZNF608, CUL4A, BLTP2, PRP4K, MAP2, BCL7B, USP8, CLN6, RPS10, KMT2A, BUB1, SNW1, CTDSPL2, ZC3H13, PLEKHA7, ISL2, DCP1A, LUC7L3, VDAC1, DCAF5, STRN3, PLEKHG3, SLC4A1AP, RNPEP, EHBP1, DSN1, TRAFD1, POM121, CCDC186, GAPVD1, TRMT10A, DMWD, INPP5F, SAXO6, SFSWAP, LARP4, CPEB4, CTNNA1, RPL34, KLC4, PDCD11, C1orf52, EYA1, TTC7B, KIAA1671, RB1, RPRD2, MDM2, POU2F1, UBAP2L, ZNF655, TMEM115, PRKDC, PIAS1, SLC1A5, OCIAD1, ANP32B, NUCLEOLIN, RESF1, TEX264, MAP7D3, BMS1, EIF2S2, PLXDC2, MYH9, RAB11FIP5, SP1, BRMS1L, SRSF4, DDX3X, PROSER1, NHERF1, TRIM24, MARK2, ECT2, CCNL2, WDR7, NFIC, ARHGEF7, MKI67, MIGA2, PHF6, BATF3, DHX30, PGRMC1, GPS1, TOX4, BARD1, NUP205, SLC4A2, PPIG, MPDZ, PRRC2C, STIP1, FYTTD1, ZMYM3, PTDSS1, CTNNBL1, SNX17, WIZ, AMOT, TYRO3, RPS2, NCOA7, KAT5, BPTF, ATF2, ADCY9, COBL, AAK1, GSE1, BOD1L1, DONSON, SOWAHC, SIPA1L3, DCAF6, CLK3, HMGA1, BCL7C, EYA4, PRR12, CUL4B, PLPP3, RNPC3, UBR4, EIF5B, C1orf226, KIF1A, HECW2, RELCH, DNM1L, HNRNPDL, TP53BP1, GHR, CAMSAP3, ESYT2, NDC1, MED26, ATAD2, SUPT6H, CDC23, ALG3, CBX1, RABGGTB, GEMIN5, CLASRP, NLK, PUM2, IGF2BP1, RPS6KB1, ZFAND5, BBX, PGM3, RECQL4, DMAP1, ANKRD54, HSD17B4, TAB2, FSD1, RRBP1, FAM193A, CCDC6, ZZZ3, ARHGEF18, RSRC1, USP24, STAG2, SFXN4, HDLBP, PPFIBP1, PNPLA6, CHLSN, CTR9, LAMTOR1, NCAPD3, GRIP1, WRAP53, HOXA10, SUB1, VPS13D, PTS, TLR6, ITPR1, WDTC1, RAB1A, BICD1, NMT1, GTF3C3, WDR43, MID1, KLC2, PPP1R9A, CIRSR, UCK2, BRD3, MCM9, HTT, RANBP2, KRT8, FLCN, HSPH1, GATAD2A, LCOR, ZNF740, DNMT3A, STOML2, BCKDHA, ARHGAP1, HNRNPD, MCMBP, DPM1, CWC22, DFFA, TBC1D2B, PPP1R2B, FOXA1, ZDHHC1, ZNF106, DLG1, RPL12, NAA10, TOP2B, H1-10, DPYSL2, GTF2I, EIF2B5, CCDC167, FBRSL1, PLEKHA5, DDX21, FKBP15, STK10, LAS1L, PCGF1, FDX1, PNKP, JUN, PML, KCTD3, ADD2, MCM3AP, PDS5B, PRCC, TEX10, ADNP, IRF2BP2, CXADR, ARHGAP12, PHF12, MEPCE, TMCO1, CDCA7L, APTX, WDR62, NUDC, USP9X, HEXIM2, PDZD8, TASOR2, NCOA5, RETREG2, ATP5F1B, NGDN, TTF1, CHD2, CDC5L, CPSF7, STK11IP, SAMD4A, EIF3B, ATP2A2, RBM8A, MYO9A, CEP290, NUP153, EIF4H, EBAG9, MYC, PLEC, HMGN4, AHCTF1, PGAM5, NCOR1, SMARCA4, PHC3, NSD3, USP14, PI4KB, SF3B1, POMT2, DNM1, NFX1, COPB2, TAF2, SUDS3, LRRFIP1, PCDH7, AHNAK, DTX1, ARID4B, PSMD2, NEFM, UIMC1, EP400, PHF10, PYGO2, FNDC3B, HACL1, ORC2, TAF12, KRR1, SCFD1, ANKRD17, CHD7, PNN, RBM7, PIMREG, USP10, AKAP8L, EZH2, G3BP1, PSIP1, PAPOLG, MAPK14, TRPM7, INTS5, PCGF6, RSRC2, BRPF1, ZNF609, ZC3H8, SLC12A2, DHCR7, SCAMP4, ESCO1, ZNF316, SLC7A11, HELB, ILKAP, TACC2, CDK18, PJA2, RBM6, ZNF800, PBDC1, VASP, FOXK1, DIDO1, HNRNPAB, FKBP1A, SLC20A1, MAP2K2, NCAPH, SNRPA1, LSM12, ANK2, PRKAB2, SLC35B2, KIF1C, PDCD5, LBR, MCM7, ARID3A, TRPS1, MTFR1L, TXLNG, ESYT1, YEATS2, LARP1, DSG2, SSR3, KANSL1, YAF2, ACTB, ZRSR2, USP42, ILF3, PPP2R5E, LRRC47, KDM5A, TMX2, RAVER1, NMD3, ERC1, CHRAC1, BICRA, ASCC2, SETD1A, MTMR6, SENP2, RRP1B, KCTD12, POM121C, DDX17, PI4KA, TMX1, SSRP1, HEATR5B, EFHD2, CAP1, R3HDM1, KMT2C, CHAF1A, TSLIG2, LEO1, ZC3H18, PIP4P2, PKM, SGTB, UBA1, KDM3A, SSB, ULK1, LZTS2, ZNF280C, JAZF1, UTP18, FIP1L1, EIF3H, TANC1, RREB1, MYH10, NONO, FKBP5, HMG20A, PXN, DHX9, FARP1, OSBPL11, MAP3K21, TPI1, EAF1, PSMF1, ATP2B1, HSP90AA1, JARID2, SP110, BLTP3B, RFTN1, ACIN1, REEP2, ELOA, LEMD3, BRMS1, NOS1AP, TBC1D4, UTP20, EXOC1, MAP3K3, WDR33, SLC2A1, BCR, SETD5, RASAL2, POLD3, CDK16, WFS1, NAV1, PARP1, AEBP2, PHACTR4, GLYR1, EPPK1, RALGAPA1, BCL10, OARD1, PCM1, VPS4B, NEXN, GOLPH3, SETX, EEF2K, LIN28B, LMNB2, H1-4, DPYSL3, SERINC1, CDK1, ARK2N, TPD52L2, FTSJ3, POLA2, CKAP4, ANKZF1, PLCH1, SPINDOC, STRIP1, PPP1R12A, MLLT3, WBP11, METTL16, TPX2, TARS1, MYEF2, MECP2, USP15, FLVCR1, DAB2, TCF3, ATG2B, CRACD, PDHA1, CHCHD3, PTPN13, PIEZO1, ANKRD36C, RECQL5, FBXW8, BRAP, PRKD3, C1orf35, DDX10, FOXO3, SYMPK, ELAVL1, RPL30, MON2, ROCK1, GPAT3, NCAPG, KPNA2, NUFIP2, SGTA, BICD2, AGPS, SLC9A7, DTNA, MSI1, WDR20, MAP7D2, TRA2A, EDC3, BAZ2B, NIBAN2, NEK3, MAST2, SATB2, LSM11, BRD1, EXOSC2, MGA, TADA3, YTHDC2, EPB41L2, UCK1, DOCK9, LRWD1, DLX6, TMEM160, ADD3, DNAJB1, RSBN1, MAP2K4, LCP1, PPAN, TP53BP2, NELFB, NOP14, KIDINS220, RPL18, NUCKS1, ATG9A, CERS2, CDC40, SYNJ1, VCPIP1, ARFGEF3, POLR1D, SND1, SEC62, XPO4, DNAJC17, HRNR, MTA1, ZNF512B, SMARCAD1, RBBP8, PABIR2, IGF2BP2, KRT1, KRT2, RERE, MTCL2, NOLC1, ARHGAP21, NOSIP, ZC3H4, AGAP3, ATXN1, SVIL, CSNK1E, INO80B, AP3D1, RAB8A, SLC16A10, ZNF318, MAP1S, DKC1, XRN2, GORASP2, COIL, DMXL1, CENPI, DAP, EIF4G1, LPAR1, TJAP1, TFDP2, CETN2, AXIN1, NUP93, DNAJC2, FCHO2, CCDC88A, CCDC137, MACROH2A1, REST, FUBP3, CIC, RASGRF2, INPPL1, RPUSD2, XPO1, BRD7, U2SURP, DPF2, EXO1, ANK3, SCAF8, TNIK, CIAPIN1, IARS1, SRSF1, CCDC86, TMEM245, VIM, ANXA2, SRSF11, LUZP1, CSTF3, NFIL3, RIPOR1, ZC3H14, RBM17, CIBAR1, ICE1, METTL14, PAPOLA, MBIP, RBM4, DHX29, PDPK1, PARD3, HNRNPUL2, IKBKB, ZNF446, POR, KIF11, DNAJC19, PRPF38A, PBRM1, NRDC, PGM1, PIKFYVE, PHB2, AKAP8, RYBP, TERF2, ERBIN, PTBP1, CCND2, SLC4A4, OSBPL3, MICALL1, G3BP2, ADSL, SNIP1, PRKD1, RABEP1, CHMP5, SLC39A10, ROBO1, BRAT1, CCNK, ATN1, FARP2, WAC, CCSAP, EIF4G3, CCAR1, RPLP2, GMPS, TOR1AIP1, DDX54, TXLNA, SH3PXD2A, ARID1A, RUNX2, CDK12, SDE2, IRF2BPL, GPRIN1, NCBP3, TOPBP1, HIC2, SKA3, STARD3NL, CEP131, DDX23, PEA15, ESS2, ZNF358, LATS1, TFAP4, ZAR1, PEG10, YY1, CCT6A, HNRNPUL1, NKTR, UNC13B, ZNF592, ASCC3, RSL1D1, NPM1, GPATCH8, ESF1, RBM15B, SELENON, BCLAF1, SAMHD1, IRS2, FLNA, ATP5ME, PLEKHA1, SMAGP, KIF20A, CENPT, KHSRP, CENPQ, BCOR, TVP23C, MYCBP2, PATJ, EIF2A, L3MBTL3, RALY, DYNC1LI2, PKP2, SUPT5H, SRSF7, YBX3, ZNF691, CHMP2B, FXR2, ANKS1A, PMAIP1, BAZ2A, ESCO2, LIMA1, AKAP12, EPB41, YRDC, GBF1, SORBS3, TNIP1, MCM3, PPM1H, SRPK2, PIK3R1, ATP7A, CABLES1, CD276, RAD23B, TCEA1, ACLY, HMGN1, CFL2, BET1L, RPL29, AKAP10, SCARF2, SAFB, ZNRF2, PATL1, PIP5K1A, FSAF1, ZNF217, MPHOSPH6, MCM2, MAP7D1, SART1, YLPM1, PRC1, BCL2L12, WDR75, POP1, PURB, SCAF1, SUV39H1, RBMXL1, NUP214, ZNF768, U2AF2, CCNT2, ATAD5, HARS2, TFAM, OBI1, RMDN3, SRRM1, PDCD4, SOX3, ASXL2, FAM117B, KPNA6, CCDC14, SCAP, RFX5, ZSCAN29, NOL6, KLC1, PPFIA4, CEP192, PRKAR1A, STXBP5, DDX46, TBC1D15, DNAJC6, WDCP, TSC22D4, CDC42BPA, SIPA1L2, MNX1, DHX57, ZFR, KLC3, FNBP1, PARD3B, VPS4A, SUGP2, CARMIL1, FOXJ3, MED12, MPHOSPH8, MLLT1, PGRMC2, SOS1, SLC30A1, SRSF2, COPS3, CHAMP1, GRWD1, BABAM1, HMGCS1, CHTF18, SH3BP4, POGZ, CUX1, AIFM1, CAP2, ARGLU1, PRPF38B, RBBP7, SF1, KAT7, AAAS, ELF4, PRMT2IP, SNRNP27, AFAP1, JPH1, PAXX, SMG8, SRSF9, PSMD1, SART3, USP1, SHPRH, SCAF4, ADGRE5, FAF1, KRI1, MIS18BP1, HNRNPF, ARAF, NACA, ZCRB1, RPL4, PCF11, PVR, MAP4K4, KAT6A, LRRC59, PRDM2, TOP2A, MATR3, STX7, SH3BP1, RBM34, PRKCH, HEATR6, HMGA2, KATNA1, ANKHD1, NEDD1, OSBPL6, BCKDK, DHX8, SIRT6, ZNF326, PHF20, BAP1, HCFC1, CALD1, ANTXR2, TFDP1, SLF2, TMEM237, RRM2, NASP, DOCK6, CTTNBP2NL, CAD, RALBP1, HSP90AB1, SPTBN1, FAM91A1, SRRM2, RIC1, PDAP1, CMTR1, RBM27, SPECC1, H3-7, WTAP, CLASP1, DVL2, TNPO1, AKT1, ZMYND8, SLC23A2, NOP58, DBF4, SET, VAPB, UBN1, HOXD11, TLE1, RTKN, CDK13, AP3B1, PELP1, VPS50, DTD1, RAB11A, SLC66A2, GIT1, IRF2BP1, CDK9, WDR26, GTPBP1, ANAPC1, ZNF711, KDM1A, STUB1, USP39, FNBP1L, ZNF638, GTF3C1, CD2BP2, SACK1D, LEMD2, SATB1, EIF3G, BRAF, SRRT, AUP1, GLI3, MIEF1, KLF16, CCP110, ADARB1, FAM110B, CARHSP1, SCML2, THOC2, LARP4B, MAGI3, ZSWIM8, CDCA5, GTF2F1, LIMCH1, MSL1, IWS1, ZBTB7A, NMT2, RFX7, NUP35, ABRAXAS1, CTDP1, LIN54, SRPK1, ZNF202, ABI2, CASC3, RPS27, AGFG1, ADD1, GTSE1, SLC4A7, ITPR3, PI4K2A, CDCA3, GPN1, EIF4G2, TMCC2, RPS6KA3, FOXK2, MTA3, RACGAP1, TSC2, PPP4R2, SRSF12, R3HDM2, ZKSCAN8, SCD, PRPF3, MPRIP, USP7, KRT13, MRPL1, SLX4IP, TRIP12, RPL19, CENPC, NKAP, ZCCHC17, ZC3HAV1, WBP4, ERICH1, PNISR, CCAR2, TBC1D10B, C17orf100, MED1, RBM12B, SERBP1, RPRD1B, NSUN4, ZMYM4, KTN1, SENP3, PABIR1, RRP8, DNAJC5, GRB10, TMEM11, HABP4, KDM1B, CDC42EP4, UHRF1, BAG4, SETD1B, CIT, PALLD, ZFHX3, NKX2-4, C12orf43, ARHGAP22, ELOA2, TP53I11, HDGFL2, NOC2L, HNRNPA0, RAI14, CPSF4, ANKRD11, BRSK2, ATP13A1, ADAR, MARCKSL1, SV2A, SNTB1, RETREG3, AP2B1, SMAD2, SPTBN5, BRPF3, CFL1, PDS5A, SMG9, DENND4C, INA, TXNRD3, NBN, TET2, MARCKS, ANKS6, ZNF814, SLC6A15, MIOS, TDP1, CHAF1B, MAP1B, SIRT1, PTOV1, UBXN7, BACC1, ENSA, RBM42, BAHD1, CDCA8, RBM14, ERCC6L, TXNL4A, ING5, BUB1B, CNOT2, H1-3, LYN, OTUD5, BAG2, KSR1, RBM26, SRFBP1, SRP72, JADE1, STT3B, NCAPH2, TMPO, VIPAS39, PAICS, PIK3C2A, EFNB2, SLC38A1, C2CD5, DDX50, SNAPIN, TSNAX, MRTFA, ASAP1, CCNYL1, FKBP4, FOXM1, EIF4A3, RBM15, SMARCA2, TP53, FAM53C, PTPN2, TUT4, ZC3H15, ATP5F1C, CDCA2, ITSN2, GLCCI1, CDYL, KDM2B, CCDC61, PGK1, REPS1, ASPSCR1, EFNB3, SEPTIN9, ABI1, DENR, CHD1, DEAF1, COPA, NIFK, AFF4, CIZ1, SMARCA5, LARP7, SRBD1, VDAC2, SSH2, TRIM2, SLC35F6, SUMO1, TAGLN2, TRA2B, THRAP3, PHLDB1, UNG, CBX3, HTATSF1, MYBBP1A, RTN4, NFIB, ILRUN, KRT10, SNTB2, MTDH, YTHDF2, PTK2, SYNE1, KIF18B, KLF3, BCL9, FRYL, NUF2, HDGF, PPFIA3, ATXN2, HMGN3, SLC15A4, MCM4, ORC6, SRGAP2, TTK, NUP188, NRBP1, HNRNPU, H2BC18, TPD52, CTNNB1, MYO9B, MACF1, WDR74, MPZL1, NFRKB, MRGBP, DNMT1, GNAS, PSMA3, RBMX2, THOC1, PUM1, SCLY, NIPBL, SAAL1, MSL3, TRIP10, PSMA5, POU3F2, DBN1, SETDB1, MRPS16, ZNF629, MYO5A, RPGR, RBM23

Column: mmc1.xlsx-T_TEST_ANALYSIS-Gene_Symbol
Genes (1904): PLCH1, FAM193A, TACC3, EAF1, HNRNPUL1, TFDP2, GTF2F2, CDK17, TNRC18, PLEKHA6, BICD1, TTF1, TMEM94, GRIP1, AKT1, NDRG2, SAAL1, USP10, TCEA1, ARHGEF2, EPS15L1, NKAPD1, NLK, NOS1AP, DPF2, SCML2, RBM10, L3MBTL2, CDK16, HDGFL2, DDX23, ZNF691, TLE3, SCD, VAPB, CDCA5, ITSN2, RPL15, SEC61B, PPP1R9B, KIF1B, HDAC5, TCOF1, CLTC, PI4KB, TSC22D4, VDAC1, SNIP1, USP1, KHSRP, C2CD5, MARCKSL1, MYO5A, HABP4, SETX, CCDC137, RPP38, WDR74, EHBP1, PHB2, DACH1, RANBP2, LMO7, RNPEP, ZNF629, ELAVL1, H3-7, ZZEF1, ILF3, PPP4R3A, NBN, REEP2, CABIN1, NUF2, ATP2A2, AKAP13, BRD2, PGRMC2, PYCR2, THOC1, WDR20, MACF1, MPRIP, VIM, TRRAP, DMD, SNRNP70, VPS4B, LUC7L, GLCCI1, RREB1, FBXO42, MPZL1, SMG9, DDB2, INO80B, UBN1, FRYL, FOXK1, SIPA1L3, SOS1, DNAJB1, TOP2B, SET, NEFM, PCDH7, SURF6, SMG5, FNBP4, TP53BP2, MCM3, SETD2, NKX2-4, YLPM1, IARS1, NASP, SVIL, YBX3, ZMYM3, TOP2A, CLASP2, ZRSR2, SMAGP, TIAM1, CTNNA1, CD2BP2, ROCK1, OTUD5, WAC, DDX10, SLC9A1, RALGAPA1, PTS, PHIP, ATP5F1B, JMJD1C, ADCY9, DCLK1, ILRUN, PIK3C2A, CUL4B, CAP1, CTTNBP2NL, BRPF3, PPM1H, RBM39, GTF2F1, CLCC1, SORBS1, GTF3C3, ABI2, TMEM115, MDM2, ZNF609, TET3, MTMR6, ESS2, DBN1, CCNY, MBD6, DBF4, ZNF326, STIP1, CDCA7L, RBM8A, WDR37, NCAPD3, PEAK1, CCDC167, RUBCN, LARP1, YEATS2, DDX24, FHOD1, BAG6, RBM6, GBF1, CHMP2B, ASXL2, WBP4, LAMTOR1, BCL11A, ANP32B, CPSF4, CHD7, MDC1, USP7, BRMS1L, AAK1, DDA1, AIFM1, DHX9, CCNL1, MYL9, NFIC, RIOK1, STXBP5, TAGLN2, SRSF12, PBDC1, TXNL4A, SCLY, COIL, MAPK14, BSG, ZSCAN29, IRS2, GFPT1, ASPH, ZFR, VASP, PML, PPFIA3, TRAPPC12, HEXIM2, SAXO6, NUP188, UTP14A, UTP18, NOPCHAP1, SNTB1, SNRNP27, GPKOW, SLC2A1, PRPF3, SON, CD2AP, YY1, SRPK2, AMOT, USP39, RANBP10, PRP4K, EIF3F, RIF1, ELOA2, RBM27, TRIP12, RBM23, FANCI, SRBD1, SEC22B, MYO9A, MECOM, ATF2, UBAP2L, SQSTM1, PARP1, BCL7C, RFTN1, GTF3C1, BOD1L1, BASP1, MAP3K1, CCP110, OSBPL8, MYO18A, EFHD2, PTBP1, KAT6A, JUN, SCFD1, RRM2, SH3BP1, NAA30, NUP153, SIRT2, STT3B, MIGA2, ADSL, MAST2, PNISR, SMARCA4, PCM1, GIGYF1, RBBP5, PPP4R2, PCYT1A, CAAP1, RBM42, PARD3B, ROBO1, HNRNPH1, TUBA1A, ZNF512B, ZCCHC17, DCP1B, OGFR, HTATSF1, RBM4, PNPLA6, H2BC18, MYH10, FLII, SF3B1, SUPT5H, RCC1, ERCC6L, MCM2, MKI67, CNOT2, KLF3, TRIM2, BRD4, PPFIA1, SACK1B, BAIAP2L1, KMT2A, CGNL1, PROSER1, PCBP1, TSNAX, SIPA1L2, ALYREF, NONO, L3MBTL3, SRSF3, PIP4P2, PRKD3, ACTMAP, PAXX, CADPS2, DCAF15, LUC7L3, TANC1, MAP4K4, NUP155, ENAH, DNAJC6, PPP1R10, HNRNPF, ICE1, TUT4, MCM4, SRRM1, ANK2, VPS50, CAP2, SH3GL3, BCL2L12, SGTA, RELCH, SUPT6H, CIZ1, SLC16A2, SLC15A4, SPECC1, PIP5K1A, XRCC6, MED1, ASPSCR1, ATP1A1, SGTB, PBRM1, PRC1, CCNB2, XPO1, SZRD1, PDS5B, KMT2D, RB1CC1, PKN1, SRSF7, MIS18BP1, ZDHHC8, RPL29, PPIG, TERF2, CLASP1, C6orf47, SBF1, CEP350, MARF1, NOP58, PROX1, DHX8, TFDP1, HDLBP, DOCK7, COPA, ADAM22, DYNC1LI1, SRSF5, PCGF1, GATAD2A, ATP7B, BAD, JPT1, FAM169A, TRAFD1, CDK18, PLPP6, WBP11, PTPN2, USP6NL, RPLP2, ADAM9, FKBP5, IBTK, NMT2, SLC35B2, TJAP1, MICAL3, AKT1S1, PRKD2, FAM171A1, CDK9, ANLN, PJA2, TLE1, ERCC5, TTC7B, HDGF, SLIRP, MIOS, SYNJ1, DDX39B, CTNND1, CKAP4, RPL12, POMT2, PELP1, EI24, SF3B2, OARD1, CEP131, ZNF814, HSP90AB1, RPL4, COPB2, PALM2AKAP2, NCOR1, NDRG1, YTHDF2, HNRNPU, ERICH1, CCNL2, SCAF1, CHAF1A, LENG8, C1orf226, FDX1, SSH1, ZNF358, DCAF5, CTTN, ANKRD54, PI4K2A, STK11IP, MCM3AP, NAA35, RAI1, UHRF1, CWC22, ZNHIT6, LCP1, NDE1, CAD, HMOX2, NSD3, ANKZF1, GIT1, TRIP10, MTFR1L, ADAR, NFIL3, NELFB, RPS3, SOX2, XRN2, MLLT3, EPB41L3, MIEF1, RBMXL1, SIPA1L1, ZNF516, EFNB3, MEIS1, DHX29, RABGEF1, CTDSPL2, PGK1, USP42, RETREG3, MYO6, FANCD2, AKAP17A, RSL1D1, PRPF38B, NFIB, PDZD8, PATJ, RBM33, ABLIM1, SASH1, MAP3K20, NKAP, SMARCAD1, MTA1, ZNF608, PGAM5, EXOSC9, ZNF202, KIAA1671, UBR4, LYN, THRAP3, SPTBN1, STX12, FKBP15, SOX3, SFSWAP, TRIO, PBX2, POC5, TRIM28, ATP2B1, BRD9, IGF2BP2, POLR2A, RAD51AP1, PNN, POP1, FAM117B, MPHOSPH6, BBX, MAP2K2, MSH6, MTCL2, MAP3K21, PVR, CCDC14, UBN2, CCDC82, CDK11B, DAB2, PPAN, STX7, CREBBP, REV3L, TAF15, RPS6KA3, GPAT3, ACIN1, GOLGA4, AGFG1, WFS1, MTMR1, CHTF18, YTHDC1, WDR26, WASHC2A, CUL4A, FOXO3, ABCF1, CHD1, CCDC86, PIGW, MAGED2, VPS26A, MAP7D1, GMPS, SH3BP4, LEO1, SAMD4A, SYNRG, KDM1A, SNRNP200, GAS2L3, UFD1, CSTF3, ING4, ZBTB21, CDC40, NOC2L, PHF6, FASN, TSC2, UFL1, KDM5A, EPB41, TFPT, DMWD, HMGXB4, BACH1, TFAP4, NUP88, HSD17B4, CCPG1, BCKDHA, PACSIN3, RPL13, SLC1A5, TRA2B, DFFA, CEP250, INPP5F, AHNAK, TARS1, MSL1, GTPBP1, ANKS6, GATA5, DTL, ZNF711, MSANTD2, DNMT1, ZDHHC5, SMARCC2, ACLY, BAG2, KIDINS220, TXLNA, RSRC1, PRPF40B, SCARF2, BAZ1B, RSBN1, KAT7, PPP1R2B, CNOT3, ARFGEF1, DDX18, SMC4, SELENON, SNTB2, CC2D1A, SMARCA2, RBM14, MYCBP2, SLF2, ARHGAP11A, MED26, TIMELESS, ESF1, SRRM2, HSP90AA1, SAFB2, RRP12, EFR3B, VDAC2, MAP1B, PUM2, PCBP2, NPDC1, UBA52, THOC2, DNAJC19, METTL14, FOXC1, SLC7A11, SCAF11, KMT2B, KIF23, TDP1, WDR33, ACTB, SEPTIN9, ATP5F1C, BRAP, EFNB1, ADGRE5, BUB1, AP2B1, RAI14, OSBPL1A, ZFC3H1, ARHGEF12, ANKIB1, PLEKHA7, CDR2, TMCC2, PRPF40A, ZCRB1, HMG20A, SLC23A2, PEA15, EP400, SRSF6, ABI1, YAF2, EXO1, PDE8A, NHERF1, PMAIP1, PTK2, ABCC1, PRRC2C, CCDC88A, INTS10, SATB1, DHX30, TK1, UBE2O, LARP4, KBTBD11, USP9X, HNRNPD, DENND4A, BZW1, UCKL1, SGPP1, SLU7, HMGCS1, STARD3NL, ZDHHC1, DTNA, OSBPL6, ESYT1, PEG10, AKAP8, NME2, CARHSP1, PURB, PRDM2, ATF7IP, NUP93, EPS8, PUM1, TEX264, FAM76B, RPGR, NMD3, PATL1, HMGN3, EEF2, NOP9, TCF3, RPUSD2, WRAP53, SLC35F6, SUDS3, DOCK6, KSR1, WRNIP1, HSPD1, MIER1, ING5, GTSE1, PDPK1, PHC3, DYRK2, TAF7, SNAP23, CBX1, PSMD1, KRT2, MAP7, HIRIP3, HNRNPAB, DNMT3A, PRKDC, SLC6A15, SERPINB7, SLC66A2, FUBP3, CRACD, RTKN, SLAIN2, PI4KA, PWWP2A, RNPS1, SUV39H2, RALBP1, EXOSC5, KIF21A, PSMA3, JARID2, PLEKHA5, TSLIG2, MSL3, CHLSN, AKAP12, NAA10, SLK, ARID1A, GRB10, RECQL5, INA, ARFGEF2, SMG1, ARK2N, SATB2, TAOK1, STAG2, AKAP5, PARN, STRN3, SH3PXD2A, CASC3, CCND2, NEXN, PLEC, SLC4A1AP, FLNA, FKBP1A, KLC4, RBM26, RBMX, SIRT6, CLN6, BRD3, PALLD, FIP1L1, EBAG9, ATAD5, BNIP3, SUMO1, SLC16A1, ARGLU1, ZAR1, ITPR3, MORC2, SH2D4A, GOLPH3, ATG2B, CIRSR, CRTAP, ZNF652, CPSF7, CIC, DOCK9, RPL18A, UNG, PLEKHA1, DDX54, FBXO28, RIPOR1, ZC3H4, MYEF2, SRPK1, PRPF38A, ADARB1, KIFC1, CNOT12, NCAPH2, CTR9, RASAL2, KIF20A, SZT2, ORC6, DKC1, PPHLN1, MCM6, TTC33, NCOA7, FAT2, JCAD, EIF4G2, SNW1, LARP7, TOR1AIP1, G3BP2, LRRFIP1, TBC1D15, NEK4, HARS2, PHF12, HTT, MYH9, HMGA1, EIF2B5, PDCD5, SSBP3, ARHGAP22, ZNF703, KHDRBS1, SKP1, DBNL, CTIF, ASCC2, PPP1R7, PHF20, NIFK, KAT5, TTK, IRS4, BRWD1, MFF, ANKHD1, EIF5B, MAP7D3, CTNNB1, SDC2, SETD1B, PIEZO1, NUCLEOLIN, DHCR7, CIT, UBE4B, ANTXR2, LRWD1, TMCO1, ZMYND8, CCAR1, TMEM11, MAP7D2, MON2, POGZ, C1orf35, HACL1, LMNA, PDS5A, CFB, TFAM, IGF2BP1, LATS1, ILKAP, BRD1, RAD54L2, PPIP5K2, KLF16, RPL30, NSRP1, WDTC1, INCENP, MAP3K3, BCLAF1, EIF2S2, RERE, ITPRID2, SPATA31F3, TNPO1, BCL7B, CCSAP, KIF11, NSD2, IKBKB, CDK13, RBBP6, SSB, EYA1, KDM2A, ZZZ3, ATP5ME, WDCP, FNBP1, TMEM237, SCAMP4, SCAMP2, R3HDM2, RBM15B, HP1BP3, SETD1A, CNNM3, CIAPIN1, NEK3, SRFBP1, ZNF446, PAXBP1, JPH1, MCM7, LSM12, DHX57, CDC23, NUCKS1, SMARCC1, DENND4C, ABL2, EFNB2, RABGGTB, ZC3HAV1, DCUN1D5, KANSL3, NEDD1, VIRMA, NHSL3, WDR44, PPP2R5E, GATAD2B, CDCA3, MYBBP1A, HNRNPA0, CALD1, BAIAP2, BRAT1, SORBS3, AP3D1, BAG4, KPNA6, MCPH1, PAK1IP1, CDK7, RPL31, NOM1, MARCKS, GHR, KNOP1, CWC25, ZC3H8, H1-10, POU3F2, STOML2, HMGN4, PAPOLA, PARVA, SDCCAG8, RBM7, ECT2, CXADR, DDX20, ZFHX3, CD276, MPHOSPH8, HRNR, NHSL1, BRPF1, MTMR3, NCBP3, ACTL6A, HSPH1, EIF3B, GLYR1, WDR62, CHD1L, DYNC2I1, STK10, CEP192, SPAG9, CEBPZ, PGM1, TBC1D4, NUFIP2, NKTR, BRD7, FNDC3A, ATN1, SLC20A1, POU2F1, CMTR1, PWP1, POLR2C, PRRC2A, ZFAND5, H3-4, FOXA1, NUP214, ZSWIM8, STUB1, BCL9, PTPRU, MRPS16, FSAF1, ZC3H13, CLK3, HIC2, DYRK1B, TBC1D2B, HAUS6, PA2G4, RSPH3, ADNP, ADCY3, SV2A, CPEB4, NUMA1, FOXJ3, GDI2, PKMYT1, LMNB1, RSRC2, IRF2BPL, CIBAR1, ORC2, ATXN2L, SFXN4, MAP2, GRWD1, BAZ2B, COBL, POLM, PPP1R12A, ARHGEF18, PIKFYVE, MZT2B, CDYL, PSIP1, SLC16A10, CAMSAP3, GORASP2, GNL1, ZNF740, RECQL4, NF1, HNRNPK, SAFB, PLEKHG3, PPFIA4, SRSF9, MAP1S, BUD13, MAVS, SLC4A2, SRSF11, CBX5, MLLT10, HSPA1B, ZNRF2, CCT6A, BRSK2, AHCTF1, ATXN1, PKM, TOX4, LZTS2, OSBP, RPRD1B, SAMHD1, TRMT10A, MID1, SMC3, GNAS, PRR12, OSBPL11, POM121, PTDSS1, EIF3G, RB1, DHX16, TERF1, TRAPPC10, MTDH, LIN28B, RBBP8, DDX17, SPINDOC, SRSF2, CCDC9, MRTFA, RBM25, AFF4, LRRFIP2, DLX6, DEAF1, TMX2, GSE1, TASOR, KDM3A, EPB41L2, NCOR2, EXOSC2, KRT8, ADD3, ZNF655, PNKP, STAU1, APC, CENPA, ISL2, SENP6, SRSF1, STMN1, PTTG1, ACACA, PRKAR1A, ZNF148, SSH2, FAM91A1, JMY, TVP23C, PARD3, CDC42EP4, SPTBN5, EIF4G1, MCM9, CHD4, HJURP, R3HDM1, LAS1L, WIZ, BRIP1, OCIAD1, APIP, SLX4IP, FAF1, AGAP3, ZC3HC1, CLASRP, MED12, HLCS, SNX17, PRKD1, NCBP2, KRR1, IRF2BP1, RPL17, SPTAN1, AFDN, SENP3, TOP1, PXN, SND1, CNKSR3, ZNF316, NOP14, IRF2BP2, DEK, GPN1, USP24, MEPCE, DTX1, LIG3, NGDN, TMF1, CANX, ERBIN, CDC20, TOPORS, VPS4A, GPRIN1, SRRT, RFC1, ANXA2, AKAP8L, STRIP1, U2AF2, BCL10, ZNF768, MTFR1, CFL2, SEC31A, PGRMC1, PSEN2, YRDC, CABLES1, KANSL1, EEF2K, DDX46, YWHAE, DGCR8, HNRNPH3, CENPI, CENPF, SLC4A7, PEX1, NCAPG, NFATC2IP, BMS1, PABIR1, FUNDC2, DBR1, ZBTB40, FNBP1L, MCMBP, AKAP11, MAPT, DAP, STIM2, TBC1D10B, RETREG2, AKAP1, SYMPK, TBX2, RPS6KB1, RANBP3, TRPS1, MARK2, EZH2, INO80D, GLI3, RABEP1, SP110, ELOA, DCLRE1A, HNRNPDL, WAPL, ARID3A, TPD52L2, NAV1, NCAPH, HMGA2, RASGRF2, PTMA, PABIR2, EVL, NDC1, NOSIP, ESCO2, MAPRE2, RAPGEF2, CENPQ, WDR4, TELO2, SART3, PRSS33, CBX3, MYO9B, POLA2, MICALL1, SGO1, EIF4A3, NUP50, HNRNPUL2, DNAJC17, UCK2, TLE4, ZKSCAN8, ERMP1, DDX3X, ZYX, ARAF, VAMP3, CERS2, LPAR1, RYBP, BABAM1, PSMD2, RRP1B, PRRC2B, NUP35, RAB8A, ATG9A, ZSCAN5B, SLC38A1, AAAS, CCDC186, UBE2J1, PIK3R1, SEC16A, KDM2B, NDRG3, PRKCH, SSR3, PHACTR4, KIF15, RESF1, CHD3, U2SURP, ZFP91, ANKS1A, UNC13B, ABCC4, EPRS1, MPDZ, REST, RPL26, MAP2K5, EIF4B, AP3B1, ERCC6, MECP2, CTPS1, PAK4, RSF1, AKAP10, KRT1, AFTPH, DAXX, KMT2C, METTL16, RBM12B, BCLAF3, TMX1, RAD23B, FBRSL1, SACK1H, SIN3A, SKA3, TNIP1, PKN2, NOP56, HNRNPM, USP14, FKBP4, GTF3C2, RNPC3, BNIP2, CETN2, EML4, NRBP1, SYAP1, USP15, TICRR, TRPM7, SEMA4B, NPM1, SACK1G, BCOR, PDAP1, SERINC1, PHF2, GTF2I, EYA4, TMEM245, EIF3CL, ARFGEF3, PCGF6, RALY, TMEM163, ZNF318, ARHGEF7, PTPN13, REPS1, CEP290, WRN, RFX7, RAB11FIP1, PAN2, USP36, RPTOR, CCAR2, CHRAC1, TET2, SERBP1, FCHO2, KIF4A, SLC12A2, EIF3H, SNRPA1, CASP8AP2, WDR75, ANKRD17, CBL, CCDC6, DNAJC5, ELF1, EXOC2, PALB2, AFAP1, DMXL1, CDCA2, PKP2, BCKDK, TLR6, SLX4, POR, MBIP, PLPP3, ANAPC1, SACK1D, SMAD2, BATF3, PROSER2, TXNRD3, TCF20, NUP133, KRI1, BAZ1A, SCAMP3, DCAF6, RRP8, CDC42BPA, RAVER1, NOLC1, GSK3A, ABRAXAS1, SYNE1, WTAP, CHD2, SOWAHC, BCR, MAP4, RALGAPB, CHCHD3, UIMC1, RBM17, APTX, CCNT2, LARP4B, CDK1, ATXN2, AUP1, MNX1, KDM1B, C9orf78, ATAT1, ESCO1, LCOR, BACC1, DNM1L, OBI1, PCF11, TPX2, TPD52, TXLNG, APPL1, NSMCE3, MAP2K4, VCPIP1, DENR, ZFHX4, FYN, RBL2, ZC3H18, HOXA10, UTP20, NMT1, AXIN1, YBX1, RPS10, SRSF10, OSBPL3, KRT10, CAMSAP2, LMNB2, SEC62, DDX51, SMC5, NFX1, TOMM70, PIAS1, EHMT2, FNDC3B, RAB11FIP5, DSP, TMEM214, ZMYM4, DPYSL2, SCAF4, SSRP1, MARVELD2, CUX1, BAZ2A, ZCCHC8, ARHGAP12, RPS2, UBTF, FLVCR1, POLR1D, PRMT2IP, UBA1, KIF1A, PHF10, FTSJ3, NUP205, MET, ZNF106, NELFA, MAGI3, SRP72, SIRT1, C17orf100, FXR2, PHF8, FARP2, PRKRA, PRCC, SUB1, SLC30A1, RPS3A, ZC3H14, FOXM1, CBX8, MLLT6, PAICS, DLG1, DDX21, SLC39A10, CLN3, SF1, INTS5, RAB1A, RFX5, GPS1, ARHGAP1, NRDC, GPATCH4, LRRC59, ALG3, KIF18B, XPO4, PIMREG, NKRF, DDX50, SUPT16H, CENPC, BICRA, SMARCA5, WWP2, TASOR2, ADD1, RANBP1, HELB, SRSF4, MSI1, DPYSL3, EEF1D, POLR2M, TRIM24, FBL, SMC1A, KCTD12, ARID4B, BICD2, HEATR6, SPEN, CEP43, HCFC1, TMEM132E, TBC1D5, ADD2, DNTTIP2, BLTP2, RAD18, PPP1R9A, CSNK1E, RPL14, PSMF1, DSG2, VPS13D, HSPB1, CDC5L, NIBAN2, NUP210, PTPN14, TOPBP1, GEMIN5, CHMP5, H1-4, HUWE1, JAZF1, RBM12, SNX16, RPS8, TMPO, PHLDB1, ASAP1, KLC3, NCOA5, RBMX2, ZRANB2, ZNF687, FAM53C, GRAMD1A, SMG8, ZNF800, CDK12, ELF4, SCAF8, PYGO2, WDR43, EIF2A, RPL19, FBXW8, SLC4A4, SRGAP2, PTDSS2, HNRNPA2B1, CTDP1, ABL1, INPPL1, H1-2, DCP1A, TAF12, KIF1C, KRT13, ASCC3, KANK1, SESN2, FARP1, HNRNPA1, NEURL4, ZC3H11A, ABR, ZNF280C, ANKLE2, GIGYF2, LIN54, SLC20A2, SCAP, BPTF, KCTD3, ITPR1, TJP2, JADE1, BLTP3B, CLUH, GPATCH8, TRIT1, FAM110B, HECW2, ZNF638, KPNA2, EIF4G3, CCNK, BRMS1, HOXD11, EXOC1, LEMD2, CARMIL1, ITSN1, SLC9A7, WDR7, SMPD4, FLCN, SDE2, BAHD1, LTK, POLDIP3, PDHA1, SNAPIN, PRKAA1, DTD1, PHF3, FOXK2, IWS1, SUV39H1, UBXN7, LIMA1, C1orf52, PPP1R14C, PAPOLG, ZNF644, AEBP2, WNK1, HEATR5B, BARD1, MACROH2A1, RPRD2, LSM11, TRIM33, ATAD2, ARHGAP21, SALL3, RAB12, LUZP1, ERC1, AGPS, PDCD4, CHD8, FMNL2, PPFIBP1, EMSY, KATNA1, EIF4ENIF1, TMEM160, ZBTB7A, TERF2IP, MRGBP, PLXDC2, BAP1, RPS28, KLC2, ATRIP, API5, ATP13A1, CHAF1B, DIDO1, FSD1, POLD3, USP8, MLLT1, TP53BP1, TAB2, WDR77, NIPBL, ULK1, EDC3, DMAP1, CDCA8, PTOV1, PRKAB2, RACGAP1, EIF4H, NFRKB, REXO4, ANKRD36C, NACA, JADE3, TBX3, SRCAP, FLOT1, ANKRD26, ZC3H15, ZKSCAN1, SLTM, NUP98, DOT1L, HNRNPL, ESYT2, LIMCH1, SRSF8, RPS27, OTUD4, PHRF1, TTC7A, SETDB1, MYC, PFKP, VIPAS39, BEND3, TAF3, CCDC61, NELFE, ATP7A, BUB1B, EMD, RBM34, TMCC1, TRUB1, MINK1, CHAMP1, SP1, ANKRD11, DSN1, TP53I11, CCNYL1, EPPK1, H1-3, TADA3, NOL6, KDM6A, HNRNPA3, PKP4, NOL8, DONSON, KLC1, TAF2, MRPL1, RAB11A, SAMD1, NUDC, DVL2, RTN4, TNIK, NUP107, NME1, SETD5, CLSPN, HNRNPC, RPS6, RIC1, HMGN1, DCAF8, CWF19L2, DOCK4, CTNNBL1, SLC39A7, POM121C, UBR5, RPL34, PSMA5, MTA3, CFL1, MTCH2, PANK2, VRK3, SART1, YTHDC2, ARHGAP17, CSNK2B, FYTTD1, RRP36, SKIC2, NSUN4, ENSA, RBM15, MATR3, TACC2, SHPRH, GAPVD1, DLG5, TEX10, MAPK6, CEP170, PDCD11, TTF2, PGM3, RUNX2, SENP2, ENO1, DPM1, RBBP7, HSF1, PLEKHF2, ANK3, G3BP1, DYNC1LI2, DNM1, RMDN3, AFF3, ZNF217, SFPQ, ARHGAP29, RPL18, LIG1, PHF14, COPS3, CENPT, TJP1, STIM1, BET1L, LSM14A, NOP2, NSD1, PABPN1, TYRO3, RRBP1, DNAJC2, TPI1, SUGP2, UCK1, BRAF, ZNF592, TP53, POLA1, KTN1, LRRC47, TRA2A, NEDD4L, MGA, LBR, TMEM201, LEMD3
